Paper: PMC12874337
Source: Rummagene, which extracts columns of genes from supplementary tables. Genes are given as human symbols even where the study used another organism, and not in the table's order.

Column: main.nxml-Table_5-Gene_name
Genes (8): CMPK2, PPP1R9B, MT-ND1, PTEN, PDGFRB, SCAF8, DNAJB11, MCM2
